Paper: PMC7379809
Gene lists read by software from the paper's tables and supplementary files (Rummagene). Names were converted to human gene symbols, whatever the organism studied; row order is not kept.

Column: 13023_2020_Article_1441.nxml--Gene
Caption: (one patient). The variants that are predicted to be pathogenic are presented in Table **4**  Identified gene mutations in patients, liver transplantation status, and clinical outcomesMPV17DGUOKPOLGMICOS13ND
Genes (5): DGUOK, MICOS13, MPV17, NDP, POLG
